Gene lists read by software from the paper's tables and supplementary files (Rummagene). Names were converted to human gene symbols, whatever the organism studied; row order is not kept.

Genes (7): AKT1, CAMP, CEACAM8, CTNNB1, ELANE, HMOX1, MMP8
Column: medi-103-e38695.nxml-Table_1-Gene_symbol

Paper: PMC11224806
